Paper: PMC7614195
Gene lists read by software from the paper's tables and supplementary files (Rummagene). Names were converted to human gene symbols, whatever the organism studied; row order is not kept.

Column: EMS156765-supplement-Data_Supplement.docx-1-Unnamed_5
Genes (24): GGNBP2 ANKAR TRIM29 KL SORD GALNT13 SLC40A1 FGF23 DNA2 CSMD1 GABRG2 CDH11 STK32A PIP5K1B ING1 RGS14 LRRC4C TOX2 ABO LIM2 BCAS1 CYP24A1 WDR72 PAPPA
